Paper: PMC8765341
Source: Rummagene, which extracts columns of genes from supplementary tables. Genes are given as human symbols even where the study used another organism, and not in the table's order.

Column: Table_2.docx-0-Monoclonal_antibody
Caption: to identify T, B and NK cell subsets using the monoclonal antibodies listed in **Supplementary Table 2**  Click here for additional data file
Genes (11): CD19 CD24 CD27 CD38 CD4 CD8A CR2 IL7R NCAM1 PECAM1 PTPRC

Column: Table_4.docx-0-Gene
Caption: quantified. Sequencing analysis was performed through target resequencing of 58 immune dysregulation-associated genes ( **Supplementary Table 4**)  Click here for additional data file
Genes (29): ADA ADA2 AIRE BCL10 BCL6 CARD11 CASP10 CASP8 CD27 CD70 CORO1A CTLA4 CTPS1 CTPS2 CXCR4 DOCK2 DOCK8 FAS FASLG FCGR3A FOXP3 GATA2 IKBKG IL10 IL10RA IL10RB IL2RA ITCH JAK2

Column: Table_4.docx-0-Gene_1
Caption: quantified. Sequencing analysis was performed through target resequencing of 58 immune dysregulation-associated genes ( **Supplementary Table 4**)  Click here for additional data file
Genes (29): JAK3 KLHDC8B LRBA MAGT1 MALT1 MCM4 NFKBIA NLRC4 ORAI1 PGM3 PIK3CD PIK3R1 PIK3R5 PLCG2 PRKCD RAG1 RAG2 RASGRP1 STAT1 STAT3 STAT4 STAT5A STAT5B STIM1 STING1 STK4 TET2 WAS ZAP70
